Paper: PMC8887605
Source: Rummagene, which extracts columns of genes from supplementary tables. Genes are given as human symbols even where the study used another organism, and not in the table's order.

Column: fimmu-13-825979.nxml--Target
Caption: over the past years, with multiple preclinical studies and one clinical trial underway (See **Table 2**)  Ongoing clinical trials using genetically modified NK cellsCD7CD19CD19/CD22CD22CD33BCMAHER2MesothelinMUC1NKG2DLNKG2DL and/orSARS-CoV-2 S proteinPD-L1PSMAROBO1–
Genes (10): CD19 CD22 CD274 CD33 CD7 ERBB2 FOLH1 MUC1 ROBO1 TNFRSF17
